Paper: PMC12220404
Gene lists read by software from the paper's tables and supplementary files (Rummagene). Names were converted to human gene symbols, whatever the organism studied; row order is not kept.

Column: 12943_2025_2385_MOESM2_ESM.xlsx-Protein_ident-Gene_name
Genes (133): NUP205, EPB41L1, CCT8, DYNLL1, HSP90B1, MCM5, ARPC3, SRSF3, SPTBN1, BSG, HNRNPH2, RBM39, SRSF9, YWHAE, HNRNPC, ENO1, SPTAN1, ARPC1B, ACTBL2, PIK3C2A, HSPA9, NAP1L1, MYL6, UBE2I, TPI1, IWS1, YWHAZ, LSM7, IQGAP1, NLRP1, CALM1, GNB2, SUMO3, CCT3, EIF5A, LSM3, KPNB1, XAB2, MCM2, MCM4, PRPF19, HSPB1, MCM6, KPNA6, GSN, PPP1R18, SUMO1, FLNA, FXR2, MFAP1, HNRNPF, AGRN, CALR, NME2, CAVIN3, HSP90AA1, CD109, MIF, HNRNPA3, CAVIN1, FOLR1, DDX5, BANF1, PML, FAU, ELOB, POLR2A, GAPDH, AHNAK2, TMOD3, AHNAK, BASP1, LGALS1, P4HB, ALDOA, HNRNPA2B1, PRDX1, A2M, PPP2R1A, RANGAP1, CFL1, SAFB2, ATP5F1B, FSCN1, NUP93, LDHB, PCBP2, AHSG, DDX39B, SERPINC1, AFP, MYO1G, EIF4A3, HADHB, HNRNPH3, RAB1B, HNRNPA1, PPIA, SENP3, HSP90AB1, ANXA7, RBM4B, H2AZ1, MCM7, RBBP7, KPNA3, PRDX6, MYO1B, TUBA4A, CD59, SRSF1, DDX21, LMNB1, MATR3, FLOT2, DBN1, HDGF, SUPT6H, ANXA5, SQSTM1, PFN1, PLOD2, JUP, EEF1D, LYPD3, SRSF6, LDHA, LMNA, MSN, MCM3, CTTN, BST2, SRSF8

Column: 12943_2025_2385_MOESM2_ESM.xlsx-Protein_ident-Gene_name_1
Genes (134): G3BP1, HNRNPK, SERBP1, NSUN2, DSG2, MRTO4, PABPC4, DDX5, ILF2, HNRNPU, TPM4, HNRNPL, HNRNPA3, XRCC6, SYNCRIP, KPNA4, PA2G4, CD55, HNRNPH2, HNRNPA2B1, HNRNPM, CD59, HSPA6, TRAP1, SRSF2, RACK1, HNRNPH3, NUCLEOLIN, GRSF1, H2AC21, GNAI3, ELAVL1, KPNB1, HNRNPAB, MATR3, H1-5, AHNAK, DYNLL1, SRSF7, G3BP2, EXOSC4, CTTN, PABPC1, HNRNPA1, NPM1, SNU13, HNRNPF, ANXA2, DBN1, CD44, PRPF19, RAN, MISP, RBBP4, KPNA2, MCM2, SRP9, EIF3C, HNRNPUL2, SSB, ILF3, PABPN1, S100A6, ANXA7, ANXA6, PLEC, S100A4, GNAI2, FLNA, YBX1, XRCC5, EIF3H, EPPK1, LGALS1, H1-4, TRIM28, SNRNP70, EEF1A1, DHX9, LTF, GPRC5A, ZNF326, SRSF6, STOM, SLC25A5, CNBP, H2BC12, H2AZ1, S100A10, TUBA1C, ALPP, SART3, PPIA, NOP2, DDX21, HSPA8, EIF6, S100P, FOLR1, RBBP7, CBX1, CHD4, ERH, YBX3, DDX39B, CAPZB, TXN, PCBP2, DDX17, HSP90AB1, HNRNPDL, HNRNPR, MCM5, FLNB, SRSF1, ALYREF, MCM7, RALY, GTPBP4, GNB2, EIF4A1, ANPEP, ANXA11, THBS1, FAU, HNRNPH1, HSPA5, HNRNPC, HNRNPD, HSPA1A, H4C16, CAPRIN1, CBX3, LIMA1
